Paper: PMC9380953
Source: Rummagene, which extracts columns of genes from supplementary tables. Genes are given as human symbols even where the study used another organism, and not in the table's order.

Column: pbio.3001741.s010.xlsx-DEGs_related_to_Fig_3A-TE; pbio.3001741.s010.xlsx-DEGs_related_to_Fig_3A-Unnamed_6; pbio.3001741.s013.xlsx-Fig_3A-Unnamed_20
Caption: DEGs in the TE, EPI, and PE lineages, respectively (Figs 3A and S1A and **S2 Table**)  List of DEGs related to Figs 3A and S3E and S7C.(XLSX)  Click here for additional data file
Genes (20): BOD1, CALB2, CCNA1, DDX3Y, EIF1AY, F3, HES6, HSPA1A, HSPA1B, MRPL2, PLEK2, PRAMEF5, RNASE1, RPS4Y1, S100A14, TUBB2B, UCHL1, VCX2, VCX3B, WFDC2

Column: pbio.3001741.s010.xlsx-DEGs_related_to_Fig_3A-EPI; pbio.3001741.s010.xlsx-DEGs_related_to_Fig_3A-Unnamed_13; pbio.3001741.s013.xlsx-Fig_3A-Unnamed_6
Caption: DEGs in the TE, EPI, and PE lineages, respectively (Figs 3A and S1A and **S2 Table**)  List of DEGs related to Figs 3A and S3E and S7C.(XLSX)  Click here for additional data file
Genes (11): ACTG2, EIF1AY, FMR1NB, H1-4, H1-5, HSPA1A, HSPA1B, MAGEB2, MRPL2, RPS4Y1, VCX2

Column: pbio.3001741.s010.xlsx-DEGs_related_to_S3E_Fig-TE; pbio.3001741.s010.xlsx-DEGs_related_to_S3E_Fig-Unnamed_6
Caption: DEGs in the TE, EPI, and PE lineages, respectively (Figs 3A and S1A and **S2 Table**)  List of DEGs related to Figs 3A and S3E and S7C.(XLSX)  Click here for additional data file
Genes (31): ATP11C, CCNA1, CDX1, CTSA, DDX3Y, EIF1AY, FAM114A1, FASN, GABBR2, HSD17B1, HSPA1A, HSPA1B, KDM5D, LEUTX, LSS, MBD3L5, MRPL2, NEXN, NMI, PLLP, PRAMEF5, PRAMEF9, PSAT1, PYGL, RNASE1, RPS4Y1, SLC17A5, SLC1A5, STC2, TRIM43, TUBB2B

Column: pbio.3001741.s010.xlsx-DEGs_related_to_S3E_Fig-EPI; pbio.3001741.s010.xlsx-DEGs_related_to_S3E_Fig-Unnamed_13
Caption: DEGs in the TE, EPI, and PE lineages, respectively (Figs 3A and S1A and **S2 Table**)  List of DEGs related to Figs 3A and S3E and S7C.(XLSX)  Click here for additional data file
Genes (12): CLDN6, EIF1AY, FMR1NB, FTH1, GLIPR2, H1-4, HSPA1A, HSPA1B, MRPL2, NDUFB4, RPS4Y1, STC2

Column: pbio.3001741.s010.xlsx-DEGs_related_to_S7C_Fig-TE; pbio.3001741.s010.xlsx-DEGs_related_to_S7C_Fig-Unnamed_6; pbio.3001741.s015.xlsx-S7C_Fig-Unnamed_6
Caption: DEGs in the TE, EPI, and PE lineages, respectively (Figs 3A and S1A and **S2 Table**)  List of DEGs related to Figs 3A and S3E and S7C.(XLSX)  Click here for additional data file
Genes (28): ADAM19, ASS1, BOD1, CALB2, CCNA1, CFLAR, DDX3Y, DPPA5, EIF1AY, F3, GABBR2, HSPA1A, HSPA1B, MBD3L2, MRPL2, PLEK2, PRAMEF12, PRAMEF5, RNASE1, RPS4Y1, S100A14, STS, TPRX1, TUBB2B, UCHL1, VCX3B, WFDC2, ZBTB3

Column: pbio.3001741.s010.xlsx-DEGs_related_to_S7C_Fig-EPI; pbio.3001741.s010.xlsx-DEGs_related_to_S7C_Fig-Unnamed_13; pbio.3001741.s015.xlsx-S7C_Fig-Unnamed_13
Caption: DEGs in the TE, EPI, and PE lineages, respectively (Figs 3A and S1A and **S2 Table**)  List of DEGs related to Figs 3A and S3E and S7C.(XLSX)  Click here for additional data file
Genes (11): CLDN6, EIF1AY, FMR1NB, HSPA1A, HSPA1B, LSS, MAOA, MRPL2, PNMA5, RPS4Y1, VCX2

Column: pbio.3001741.s012.xlsx-Fig_2C-Gene
Caption: colored according to group (left) and lineage (right). The numerical data are listed in **S1 Data**  The individual numerical values in Figs 1C–1E and 2A–2C.(XLSX)  Click here for additional data file
Genes (289): ABCA1, ABCG2, ABHD6, ACE2, ACO1, ACOT11, ACTG2, ADAM15, ADD3, ADK, ALDH1A1, ALPP, AMOTL1, ANKRD1, ANKRD55, ANXA6, ANXA8, APOA1, APOA2, ARGFX, ASH2L, ASS1, ATP11C, ATP6V0A4, ATP6V0D2, ATP6V1B1, ATP7A, BAMBI, BCAR3, BCL3, BCOR, BHMT, BMP2, BMP6, C12orf75, C1QTNF6, C4BPB, CA12, CACHD1, CAMK2D, CAST, CBFA2T2, CCKBR, CCPG1, CD200, CD24, CD55, CDC42EP4, CDH2, CDK6, CDX2, CEACAM1, CEBPD, CEP164, CERS4, CERS6, CFLAR, CHST12, CITED4, CLDN10, CLDN3, COL18A1, COL23A1, COL4A1, COL4A2, CPN1, CREB3L3, CRIPTO, CRYGD, CTTNBP2, CYP11A1, CYP1B1, CYP26A1, DAB2, DDAH2, DDHD1, DEFB124, DENND2C, DEPTOR, DLX3, DPPA5, DST, DUSP4, DYNC2H1, DYNLT3, EDEM1, EFNA1, EGLN3, EMP2, ENC1, ENO2, ENPEP, ENPP1, EPHA4, EPHB2, ETV4, EXT1, FABP3, FAM162B, FBP1, FHL2, FLRT3, FN1, FNDC4, FOLR1, FOXA2, FRAS1, FRMD4A, FRZB, FSCN1, GAB2, GABARAPL1, GABBR2, GALNT10, GALNT7, GAREM1, GATA2, GATA3, GATA4, GDF3, GDPD1, GJA1, GK, GM2A, GPR160, GPRC5A, GPRC5C, GPX2, GREB1L, GRHL2, GSC, HAND1, HAPLN1, HIP1, HLCS, HSD17B1, ID2, IFI16, IFITM1, IGF1, IL6R, ITIH5, KANK1, KANK2, KCNJ16, KLF17, KLF6, KLF9, KRT19, L1TD1, LAD1, LAMA4, LARGE2, LBH, LDAF1, LDLR, LIMA1, LRP2, LRRFIP1, LYN, LYPD3, MAN1C1, MANEA, MARCKS, MCU, MGST1, MMP2, MT1E, MT1F, MT1G, MT1H, MT1M, MT1X, MT2A, MTMR14, MYL4, MYO10, MYO9A, NANOG, NEDD4L, NID1, NMT2, NODAL, ODAM, OLR1, P4HA1, PALLD, PANK1, PAPSS1, PCLAF, PDGFA, PDGFRA, PDPN, PGM1, PGM2L1, PHACTR2, PHLDA1, PIM2, PITX1, PITX2, PKP3, PLAC8, PLCG2, PLOD1, PLOD2, PLSCR1, PLTP, PMAIP1, PNRC1, POMC, PPT1, PRDM11, PRDM14, PRSS3, PSORS1C2, PSRC1, PTGES, PTN, PWWP2B, RAB11FIP1, RAB25, RAB31, RAB3B, RASD1, RBMS1, RFLNB, RGS13, RGS5, RHOU, ROBO1, RSPO3, RTL8C, RUNX1, S100A6, SAT1, SBSPON, SERPINB1, SERPINB6, SERPINB9, SERPINH1, SH2D4A, SH3KBP1, SIAH1, SLC11A2, SLC16A9, SLC25A12, SLC25A17, SLC28A3, SLC38A1, SLC66A2, SLC7A2, SLC7A4, SLCO2A1, SMAD9, SMAGP, SNAI1, SOX2, SP5, SPIC, SPRED1, STAG3, STARD10, STAT3, STOM, STX3, TACSTD2, TGFBR3, TLN1, TMEM123, TMEM97, TMPRSS13, TMPRSS2, TRIM2, TRIML1, TSPAN15, TUBB2A, UACA, UBE2J1, UBTD1, UGDH, UNC13B, UNC5B, VCAN, VCL, VGLL1, WLS, XAGE2, ZC3HAV1, ZNF280A
